Paper: PMC12831369
Gene lists read by software from the paper's tables and supplementary files (Rummagene). Names were converted to human gene symbols, whatever the organism studied; row order is not kept.

Column: 12964_2025_2586_MOESM5_ESM.xlsx-Supplementary_Table_11-Gene_Names
Genes (67): ADGRE5, AGRN, AKR1C3, ARPC1B, ATG9A, BST2, CAMP, CD44, CD99, CHGA, CLDN7, COL15A1, COL1A1, COL26A1, COL2A1, CSRP1, CXCR4, CYCS, DIRAS3, DLG1, FAM234A, FBN2, FGFBP1, GCLM, GJB2, H2AZ1, H2BC5, H3C1, H4C1, HAPLN3, IDH1, IGFBP3, ITIH5, LGALS3, LGALS3BP, LOXL2, MARVELD3, MDH1, MFGE8, MGST2, MSN, MUC5AC, MYADM, PGD, PLOD1, PLS3, PRDX6, PROM1, RPL12, RPLP2, SLC12A7, SLC16A3, SLC1A4, SLC39A14, SLC3A2, SLC5A6, SLC6A6, SLC7A5, SOD1, SORL1, SPOCK1, SPP1, STC2, STXBP3, TACSTD2, TMPRSS2, TXN

Column: 12964_2025_2586_MOESM6_ESM.xlsx-Supplementary_Table_5-Gene_Names
Genes (305): A2M, ABI1, ACP3, ACSL4, ACTBL2, ACTR1B, ADAM10, ADAMTS8, ADCYAP1R1, ADGRG2, ADRA2A, AGT, ALDH3B1, AMBP, ANO6, ANXA11, AP2A1, APOM, AQP5, ARHGAP1, ARHGAP17, ARL1, ARPC3, ATP13A4, ATP2B2, ATP5F1B, ATP6V0D1, ATP8B1, B2M, B3GNT7, BGN, BPIFB1, BRD10, BSG, BST2, C1QC, C1R, C1S, C4BPA, C4BPB, CACNA2D1, CALML5, CAMP, CAND1, CAPN7, CBY1, CCT4, CCT5, CCT7, CD109, CD44, CD55, CD59, CD82, CDC50A, CEP55, CFH, CFI, CHMP4A, CHST14, CIB1, CIMAP1B, CLCA4, CLDN10, COBL, COL12A1, COL15A1, COL18A1, COL1A1, COL2A1, COL3A1, COL4A1, COL6A2, COL6A3, COL7A1, CP, CPA4, CPM, CPN2, CPNE2, CPNE3, CREBZF, CSF1, CSPG5, CST3, CTNNB1, CTSH, CXCR4, CYBRD1, DCN, DUOX1, DUOXA1, EFNA1, EIF6, EMID1, ENPP3, ERP44, F3, FAM168A, FAP, FBLN1, FBLN2, FDPS, FGA, FGB, FGG, FLOT1, FOLR1, GABRP, GANAB, GDI1, GLG1, GNG12, GOLGA3, GOT1, GPA33, GPC4, GPM6B, GPNMB, GRK6, GRTP1, H1-5, HAPLN1, HAPLN3, HINT3, HLA-DMA, HMCN1, HPN, HPR, HSPG2, HTRA1, HYCC1, HYOU1, ICAM1, IGFBP4, IHH, IL1R1, ISLR, IST1, ITFG1, ITGA1, ITGA6, ITGB1, ITIH3, ITIH5, JAK1, JAM2, KALRN, KIAA1549, LAMA2, LAMA3, LAMA4, LAMA5, LBP, LCN2, LCP1, LGALS3, LPA, LRRC26, LSR, LTBP1, LTF, LY6D, LYPLA1, MASP1, MBP, MELTF, MFAP2, MME, MOXD1, MPO, MUC4, MUC6, MUCL1, MXRA5, NAPA, NHERF1, NPR2, NPTN, NUDT5, OLFML2B, OLFML3, OPRK1, PACSIN3, PAFAH1B3, PARD6B, PCYT2, PEF1, PELI1, PGD, PGM2, PIK3C2G, PIP4K2A, PIP5K1B, PIP5K1C, PITPNB, PKM, PKN2, PKP1, PLAUR, PLOD1, PNKD, PODXL, POSTN, PPME1, PPP1R16A, PRG4, PROM2, PROS1, PRSS3, PSME1, PTPRB, PTTG1IP, PZP, RAB21, RAB27B, RASAL1, RB1CC1, RHOF, RHOG, RHPN2, RPL11, RPL13, RPL27, RPL4, RPL6, RSU1, RXFP1, S100A14, S100A6, S100A8, S100A9, SCAMP4, SCARB1, SDC1, SDC2, SDCBP2, SELENOP, SERINC2, SERINC3, SERINC5, SERPINA1, SERPINB3, SFN, SFRP4, SGTA, SLC11A2, SLC16A1, SLC1A3, SLC1A5, SLC26A2, SLC28A3, SLC2A9, SLC37A2, SLC44A1, SLC44A2, SLC47A1, SLC52A3, SLC5A1, SLC7A2, SLC7A4, SLK, SMPDL3B, SNX18, SORL1, SPARCL1, SPAST, SPON1, SPON2, SPRR3, STMN1, SUSD2, SUSD5, SVIP, SYNGR2, SYT2, SYTL4, TARS1, TC2N, TCAF1, TGFBI, TKT, TLNRD1, TLR5, TMBIM1, TMC5, TMPRSS4, TNC, TPM1, TPM4, TRIM6, TSPAN14, TSPAN9, TWF1, UNC13B, UPK1B, VCP, VNN1, VPS37C, VPS4A, VTCN1, VWF, WBP2, XYLT1, ZDHHC9

Column: 12964_2025_2586_MOESM8_ESM.xlsx-Supplementary_Table_1-Gene
Genes (5): DPP4, GAPDH, LGALS3, LIF, SPP1

Column: 12964_2025_2586_MOESM14_ESM.xlsx-Supplementary_Table_10-Gene_Names
Genes (913): A2M, AARS1, ABCB6, ABCC1, ABHD17A, ACAN, ACLY, ACTB, ACTG1, ACTN1, ACTN4, ACTR1A, ACTR2, ACTR3, ADAM10, ADAM9, ADAMTS1, ADAMTS13, ADGRE5, ADGRG1, ADGRL2, ADIPOR1, AEBP1, AFP, AGRN, AHCY, AHCYL1, AHSG, AKR1A1, AKR1C1, AKR1C3, AKR7A2, ALB, ALCAM, ALDH16A1, ALDH6A1, ALDOA, ALPG, ALPP, AMY1B, ANK3, ANPEP, ANXA1, ANXA11, ANXA2, ANXA3, ANXA4, ANXA5, ANXA6, ANXA7, AP2A1, AP2B1, AP2M1, APLP2, APMAP, APOA1, APOA4, APOB, APOC3, APOE, APOM, APRT, ARF3, ARF4, ARF5, ARF6, ARHGDIA, ARHGEF26, ARL8A, ARPC1B, ARPC3, ARPC4, ARRDC1, ASNS, ASS1, ATG9A, ATL2, ATP1A1, ATP1B1, ATP1B3, ATP2B4, ATP2C1, ATP5PO, ATP6V0D1, ATP6V1A, ATP6V1B2, ATP6V1G1, ATRN, B3GNT7, B4GALT5, BAG2, BAIAP2, BAIAP2L1, BANF1, BASP1, BCAM, BLVRB, BMPR1A, BRCA2, BRK1, BROX, BSG, BST2, BUB3, C1QTNF3, C3, C4A, C4BPA, C5orf15, C7, C8B, C9, CA12, CAB39, CAD, CALM1, CAMP, CAP1, CAPZA1, CASK, CBR1, CCN1, CCT2, CCT3, CCT4, CCT5, CCT6A, CCT7, CCT8, CD109, CD151, CD276, CD2AP, CD320, CD44, CD46, CD47, CD55, CD58, CD59, CD63, CD81, CD82, CD9, CD99, CDC42, CDC42SE1, CDCP1, CDH1, CDH2, CDH6, CFB, CFL1, CHGA, CHMP2A, CHMP2B, CHMP4B, CHMP5, CHMP6, CIB1, CLDN3, CLDN4, CLDN7, CLDND1, CLEC11A, CLIC1, CLIC4, CLTA, CLTB, CLTC, CLU, CNP, COL10A1, COL12A1, COL15A1, COL18A1, COL1A1, COL26A1, COL2A1, COL3A1, COL4A1, COL4A2, COL6A1, COMP, COPA, CORO1B, CORO1C, CPD, CPNE1, CPNE2, CPNE3, CRACR2A, CSNK2A1, CSRP1, CTNNA1, CTNNB1, CTNND1, CUL5, CUZD1, CWC25, CXADR, CXCR4, CYCS, CYFIP1, DAAM1, DAG1, DARS1, DCD, DDT, DENND3, DERA, DHX9, DIP2B, DIRAS3, DLG1, DNAJA1, DNAJA2, DNAJB1, DNAJB11, DNER, DOCK2, DSG2, DSTN, DTX1, DYNC1H1, DZANK1, ECE1, EEA1, EEF1A1, EEF1G, EEF2, EGFR, EHD1, EHD4, EIF2S1, EIF3A, EIF4A1, EIF4G1, EMILIN2, EML2, ENO1, ENPP1, ENPP7, EPB41L4B, EPCAM, EPHB4, EPHX1, EPRS1, EPS8L1, ESYT1, ETNPPL, EVA1A, EZR, F10, F11R, F13A1, F2, F3, F5, FAM234A, FAM3C, FAS, FASN, FAT1, FAT2, FBLN1, FBLN2, FBN2, FDPS, FGA, FGB, FGFBP1, FGG, FKBP1A, FLNA, FLNB, FLOT1, FLOT2, FN1, FOLR1, FRAS1, FRRS1, FTH1, FTL, FZD7, G6PD, GABARAPL2, GALNT9, GAPDH, GARS1, GART, GC, GCA, GCLM, GDA, GDI2, GJA1, GJB2, GLG1, GLIPR2, GNA11, GNA13, GNAI1, GNAI2, GNAI3, GNAQ, GNAS, GNB1, GNB2, GNG12, GOLGA4, GOLGA7, GOSR1, GOT1, GPC1, GPC4, GPI, GPM6B, GPNMB, GPRC5A, GPRC5B, GPRC5C, GRB7, GSN, GSR, GSTM3, GSTO1, GSTP1, H1-0, H1-2, H1-4, H2AC11, H2AC21, H2AZ1, H2BC5, H3C1, H3Y1, H4C1, HAPLN1, HAPLN3, HBA1, HBB, HBD, HDDC3, HGS, HINT1, HLA-A, HMGA1, HNRNPCL2, HNRNPR, HNRNPU, HOOK3, HP1BP3, HSP90AA1, HSP90AB1, HSP90B1, HSPA13, HSPA1A, HSPA2, HSPA5, HSPA8, HSPB1, HSPG2, HTRA1, HYOU1, IARS1, IDH1, IFNGR1, IGF2R, IGFBP3, IGSF8, INPPL1, IQGAP1, IST1, ITGA1, ITGA2, ITGA3, ITGA6, ITGAV, ITGB1, ITGB3, ITGB4, ITGB8, ITIH1, ITIH2, ITIH3, ITIH4, ITIH5, ITM2B, JUP, KCNK5, KDELR3, KIAA0319L, KIF23, KIF5B, KIRREL1, KPNA2, KPNB1, KRT1, KRT10, KRT17, KRT18, KRT2, KRT8, KRT9, KTN1, L1TD1, LAMA3, LAMA5, LAMB1, LAMB2, LAMB3, LAMC1, LAMC2, LAMP1, LAMP2, LAPTM4A, LAPTM4B, LCAT, LCP1, LDHA, LDHB, LDLR, LGALS1, LGALS3, LGALS3BP, LIN7C, LMAN2, LMBRD1, LMNA, LOXL2, LPAR2, LRP1, LRP2, LSR, LTBR, LUM, M6PR, MACROH2A1, MAP1LC3B2, MARCKS, MARCKSL1, MARVELD3, MASP1, MATN2, MDH1, MDK, MELTF, MFGE8, MFSD1, MGAT1, MGST2, MIF, MINK1, MOB1B, MPP7, MPZL1, MPZL2, MRC2, MSN, MTA2, MTHFD1, MTPN, MUC1, MUC16, MUC5AC, MVB12A, MXRA5, MYADM, MYH14, MYH9, MYL12B, MYL6, MYO1B, MYO1C, MYO1D, MYOF, NANS, NAP1L1, NAPA, NARS1, NCALD, NCKAP1, NCSTN, NDFIP1, NDFIP2, NDRG1, NECTIN2, NEDD4L, NHERF1, NHERF2, NIBAN1, NIBAN2, NID1, NID2, NME2, NOTCH3, NPC1, NPM1, NQO1, NRAS, NT5E, NUCB1, NUMA1, OCLN, OGN, OLA1, P4HB, PABPC1, PACSIN2, PACSIN3, PAFAH1B2, PAH, PARK7, PARP1, PARVB, PCBD1, PCBP1, PCBP2, PCYOX1, PDCD6, PDCD6IP, PDIA3, PDZRN4, PEBP1, PEF1, PFKP, PFN1, PFN2, PGAM1, PGAP6, PGD, PGK1, PHGDH, PHLDA2, PI4K2A, PIP4P1, PKM, PKP2, PLA2G7, PLD3, PLEKHB2, PLG, PLOD1, PLPP2, PLPP3, PLS3, PLSCR1, PLSCR3, PLXNB2, PNP, PODXL, POLR3B, PPIA, PPIB, PPP1CC, PPP2CB, PPP2R1A, PRDX1, PRDX2, PRDX5, PRDX6, PRG4, PRKDC, PRNP, PROM1, PRSS23, PSAT1, PSEN1, PSMA1, PSMA2, PSMB1, PSMB3, PSMB6, PSMC1, PSMC2, PSMC3, PSMC6, PSMD1, PSMD11, PSMD12, PSMD13, PSMD2, PSMD3, PSMD8, PTGES3, PTGFRN, PTK7, PTMA, PTPRA, PTPRF, PTPRJ, PTPRZ1, PTTG1IP, PURA, PURB, PVR, PYGL, PZP, RAB10, RAB11B, RAB12, RAB13, RAB14, RAB18, RAB1A, RAB1B, RAB21, RAB23, RAB2A, RAB31, RAB32, RAB34, RAB35, RAB3D, RAB5B, RAB5C, RAB6A, RAB6D, RAB7A, RAB8A, RAC1, RACK1, RALA, RALB, RAN, RANBP17, RAP1A, RAP1B, RAP2B, RDX, RECQL, RELN, RETN, RHOA, RHOB, RHOG, RO60, RP2, RPL10, RPL11, RPL12, RPL13, RPL13A, RPL14, RPL15, RPL17, RPL18, RPL18A, RPL19, RPL21, RPL24, RPL26, RPL27, RPL27A, RPL28, RPL29, RPL3, RPL30, RPL32, RPL34, RPL35A, RPL36, RPL36A, RPL4, RPL5, RPL6, RPL7, RPL7A, RPL8, RPLP0, RPLP1, RPLP2, RPS10, RPS11, RPS12, RPS13, RPS14, RPS15, RPS15A, RPS16, RPS18, RPS19, RPS2, RPS24, RPS25, RPS26, RPS27, RPS27A, RPS3, RPS3A, RPS4X, RPS5, RPS6, RPS7, RPS8, RPS9, RPSA, RRAS2, RRBP1, RSU1, RTCB, RTN3, RTN4, RUVBL1, RUVBL2, S100A10, S100A11, S100A16, S100A6, SAR1A, SCAMP1, SCAMP3, SCARB1, SCARB2, SCRIB, SDC1, SDC2, SDC4, SDCBP, SEMA3A, SEPTIN2, SERINC1, SERINC3, SERINC5, SERPINC1, SERPIND1, SERPINF1, SERPINF2, SF3B1, SF3B3, SFN, SFPQ, SHC3, SLC12A2, SLC12A4, SLC12A7, SLC16A1, SLC16A3, SLC17A5, SLC19A1, SLC1A4, SLC1A5, SLC25A14, SLC26A2, SLC26A3, SLC29A1, SLC29A2, SLC2A1, SLC30A1, SLC31A1, SLC34A2, SLC35B2, SLC35F2, SLC35F6, SLC38A1, SLC38A2, SLC39A14, SLC39A8, SLC3A2, SLC44A1, SLC44A2, SLC4A7, SLC52A2, SLC5A3, SLC5A6, SLC6A6, SLC7A1, SLC7A11, SLC7A5, SMARCA5, SMC4, SMCO2, SMIM5, SMPDL3B, SNAP23, SNRNP200, SNRNP70, SNRPD1, SNRPD2, SNRPD3, SOD1, SORL1, SPINT1, SPINT2, SPNS1, SPOCK1, SPON1, SPP1, SPRYD7, SPTAN1, SPTBN1, SPTLC1, SPTLC2, SQSTM1, SRI, SRSF1, SRSF6, ST13, ST14, STARD9, STC2, STIM2, STIP1, STMN1, STOM, STX12, STX4, STX6, STX7, STXBP3, SUB1, SUSD6, SVEP1, SVIP, SYPL1, TACSTD2, TAGLN2, TALDO1, TARS1, TBCA, TCP1, TESK1, TF, TFPI2, TFRC, THBS1, THBS4, TINAGL1, TKT, TLN1, TM9SF2, TM9SF4, TMBIM1, TMEM106B, TMEM123, TMEM33, TMEM59, TMEM87A, TMPRSS2, TMSB4X, TMX1, TNC, TNFRSF10A, TNFRSF10B, TOLLIP, TOM1, TOM1L1, TOP1, TOP2B, TPBG, TPI1, TPM3, TPM4, TPP2, TPR, TRA2B, TSG101, TSKU, TSPAN1, TSPAN13, TSPAN14, TSPAN15, TSPAN3, TSPAN4, TSPAN6, TSPAN9, TTYH3, TUBA1C, TUBA4A, TUBB4B, TUBB6, TXN, TXNRD1, UBA1, UBAC2, UBE2N, UBR4, UGDH, VAMP3, VAMP7, VAMP8, VANGL1, VAT1, VCAN, VCL, VCP, VPS28, VPS37B, VPS37C, VPS4B, VTA1, VTCN1, VTI1B, VTN, VWF, WASF2, WBP2, WDR1, WDR11, XRCC5, XRCC6, YBX1, YES1, YIPF6, YWHAB, YWHAE, YWHAG, YWHAQ, YWHAZ, ZDBF2, ZDHHC20, ZDHHC5

Column: 12964_2025_2586_MOESM16_ESM.xlsx-Supplementary_Table_4-Gene_Names
Genes (2136): A1BG, A2M, A2ML1, A4GALT, AARS1, ABCA12, ABCA5, ABCC3, ABCG1, ABCG2, ABHD14B, ABHD17A, ABHD17C, ABI1, ABI3BP, ABR, ACAN, ACAT2, ACE, ACE2, ACLY, ACO1, ACP1, ACP3, ACSL4, ACSS2, ACTA1, ACTBL2, ACTN1, ACTN4, ACTR1B, ACTR2, ACTR3, ACY1, ADA, ADAM10, ADAM12, ADAM15, ADAM28, ADAM9, ADAMTS12, ADAMTS8, ADCY3, ADCY7, ADCYAP1R1, ADGRE2, ADGRG1, ADGRG2, ADGRL2, ADH5, ADRA2A, ADSS2, AEBP1, AFDN, AFM, AGL, AGR2, AGR3, AGRN, AGT, AGTRAP, AHCY, AHCYL2, AHNAK, AHSA1, AHSG, AIDA, AK1, AKAP19, AKAP7, AKIP1, AKR1A1, AKR1C3, AKR7A2, ALAD, ALCAM, ALDH16A1, ALDH1A1, ALDH1A2, ALDH1A3, ALDH3B1, ALDH7A1, ALDH9A1, ALDOA, ALDOC, ALKAL2, ALOX12B, ALOXE3, ALPG, ALPI, ALPL, ALPP, AMBP, AMIGO2, AMMECR1, AMY1A, ANKFY1, ANKRD13A, ANO1, ANO6, ANPEP, ANXA1, ANXA11, ANXA13, ANXA2, ANXA3, ANXA4, ANXA5, ANXA6, ANXA7, AOC1, AP1G1, AP2A1, AP2A2, AP2B1, AP2M1, AP2S1, APCS, APEH, APEX1, APH1A, APOA1, APOA2, APOA4, APOB, APOC1, APOC3, APOC4, APOD, APOE, APOH, APOL1, APOM, APP, APPL1, APPL2, APRT, AQP5, ARCN1, ARF4, ARF5, ARF6, ARFIP1, ARG1, ARHGAP1, ARHGAP17, ARHGAP18, ARHGAP26, ARHGAP27, ARHGAP39, ARHGAP5, ARHGDIA, ARHGDIB, ARHGEF1, ARHGEF15, ARHGEF37, ARHGEF39, ARL1, ARL13B, ARL15, ARL3, ARL4D, ARL6, ARPC1B, ARPC2, ARPC3, ARPC4, ARPC5, ARRDC1, ARRDC2, ASAH1, ASL, ASRGL1, ASS1, ATG4C, ATIC, ATP11A, ATP11B, ATP13A3, ATP13A4, ATP1A1, ATP1B1, ATP1B3, ATP2B2, ATP2B4, ATP5F1A, ATP5F1B, ATP6AP1, ATP6AP2, ATP6V0A1, ATP6V0A4, ATP6V0D1, ATP6V1A, ATP6V1B2, ATP6V1C2, ATP6V1D, ATP6V1E1, ATP6V1G1, ATP6V1H, ATP7B, ATP8B1, ATP9A, ATRN, AZGP1, B2M, B3GNT2, B3GNT3, B3GNT7, B4GALT1, B4GALT4, B4GALT5, B4GAT1, B9D1, BACE2, BAG5, BAIAP2, BAIAP2L1, BAIAP2L2, BAIAP3, BANF1, BASP1, BAX, BBS2, BCAM, BCAN, BCAT1, BCHE, BCL2L12, BCR, BDH2, BDKRB2, BGN, BKGD, BLMH, BLVRA, BLVRB, BMPER, BPIFB1, BRD10, BROX, BSG, BST1, BST2, BTD, BTN3A1, BTN3A2, BZW1, C11orf52, C1GALT1C1, C1QA, C1QB, C1QC, C1QTNF7, C1R, C1RL, C1S, C1orf116, C1orf198, C1orf21, C2, C3, C4A, C4B, C4BPA, C4BPB, C5, C6, C6orf132, C7, C8A, C8B, C8G, C9, CA1, CAB39, CAB39L, CACNA2D1, CACNA2D2, CACNA2D3, CACNG6, CAD, CALML5, CALR, CAMK2D, CAMP, CAND1, CANT1, CAP1, CAPG, CAPN1, CAPN2, CAPN5, CAPN6, CAPN7, CAPNS1, CAPS, CAPZA1, CAPZA2, CAPZB, CARHSP1, CASP14, CAST, CAT, CAV1, CBLC, CBR1, CBY1, CC2D1A, CC2D1B, CC2D2A, CCL21, CCM2, CCN3, CCNY, CCNYL1, CCT2, CCT3, CCT4, CCT5, CCT6A, CCT6B, CCT7, CCT8, CD109, CD14, CD151, CD1A, CD200, CD248, CD276, CD2AP, CD36, CD44, CD46, CD47, CD55, CD58, CD59, CD5L, CD63, CD81, CD82, CD9, CD99, CDC37, CDC42, CDC42BPB, CDC42SE2, CDC50A, CDC50B, CDCA3, CDCP1, CDH1, CDHR1, CDHR2, CDHR3, CDHR4, CDK1, CDK16, CDSN, CEACAM1, CEACAM5, CEACAM7, CEL, CELSR1, CEMIP, CEMIP2, CEP104, CEP55, CERK, CERKL, CFB, CFD, CFH, CFI, CFL1, CFTR, CGNL1, CHIC1, CHMP1A, CHMP1B, CHMP2A, CHMP2B, CHMP3, CHMP4A, CHMP4B, CHMP4C, CHMP5, CHMP6, CHP1, CHRD, CHST1, CHST12, CHST14, CHST4, CHST6, CIB1, CIBAR2, CILP, CIMAP1B, CKB, CLCA4, CLDN10, CLDN23, CLDN3, CLDN7, CLDND1, CLEC11A, CLIC1, CLIC3, CLIC4, CLIC5, CLIC6, CLTA, CLTB, CLTC, CLU, CMIP, CMPK1, CNDP1, CNDP2, CNN2, CNN3, CNNM3, CNP, CNTN1, COBL, COL12A1, COL14A1, COL15A1, COL18A1, COL1A1, COL1A2, COL2A1, COL3A1, COL4A1, COL4A2, COL5A1, COL5A2, COL6A1, COL6A2, COL6A3, COL7A1, COLEC11, COPA, COPB2, COPS4, COPZ1, CORO1A, CORO1B, CORO1C, CORO7, COTL1, CP, CPA4, CPB2, CPD, CPM, CPN1, CPN2, CPNE1, CPNE2, CPNE3, CPNE8, CPQ, CPXM1, CR1, CRABP2, CRACDL, CRB3, CREBZF, CRIP1, CRIP2, CRK, CRKL, CRNN, CRP, CRTAC1, CRYL1, CRYZ, CSE1L, CSF1, CSK, CSNK1A1, CSNK1G1, CSNK1G2, CSNK1G3, CSNK2A1, CSPG4, CSPG5, CSRP1, CSRP2, CST3, CSTA, CSTB, CTDSP1, CTDSP2, CTDSPL, CTHRC1, CTNNB1, CTNND1, CTSA, CTSB, CTSD, CTSF, CTSG, CTSH, CTSZ, CTTN, CUEDC1, CUL2, CUL3, CXADR, CXCL14, CXCR4, CYB561, CYBRD1, CYFIP1, CYRIB, CYSRT1, CYSTM1, DAAM1, DAB2, DAG1, DAP, DARS1, DBI, DBN1, DCD, DCHS1, DCN, DCPH1, DDAH1, DDAH2, DDB1, DDOST, DDR1, DDX1, DDX3X, DENND4A, DEPTOR, DERA, DERPC, DGKH, DHRS1, DIAPH1, DIO2, DIP2A, DIP2B, DIP2C, DKK3, DLST, DMBT1, DMRTA1, DNAJA1, DNAJA2, DNAJB1, DNAJB2, DNAJB6, DNAJC3, DNAJC5, DNALI1, DNASE1L1, DNM2, DNPEP, DPEP1, DPP10, DPP3, DPP4, DPP6, DPYSL2, DSC1, DSC3, DSG1, DSG2, DSP, DSTN, DUOX1, DUOXA1, DUSP14, DUSP23, DYNC1H1, DYNC1LI1, DYNC1LI2, ECM1, EDF1, EDNRA, EEF1B2, EEF1D, EEF1G, EEF2, EFEMP1, EFEMP2, EFHD2, EFNA1, EFR3A, EHD1, EHD4, EIF2S1, EIF2S2, EIF3B, EIF3I, EIF4A1, EIF4A2, EIF4G2, EIF4H, EIF5A, EIF6, ELAPOR1, ELMOD3, EMID1, EMILIN1, EMILIN2, EML2, ENG, ENO1, ENOPH1, ENPP2, ENPP3, ENTPD2, ENTPD3, ENTPD6, ENTREP1, EPB41L2, EPB41L4A, EPCAM, EPN1, EPRS1, EPS15L1, EPS8, EPS8L1, EPS8L2, ERAP1, ERGIC1, ERICH5, ERMN, ERP44, ESD, ESPN, ETF1, ETFB, EVA1A, EVPL, EZR, F10, F11, F11R, F12, F13A1, F2, F3, F5, F9, FABP5, FAIM, FAM107B, FAM168A, FAM177A1, FAM234A, FAM3C, FAP, FARP1, FASN, FAU, FBLN1, FBLN2, FBLN5, FBLN7, FBP1, FBXL20, FCGBP, FCGRT, FCN2, FCN3, FDPS, FETUB, FGA, FGB, FGG, FH, FKBP1A, FKBP3, FKBP4, FLG, FLG2, FLNA, FLNB, FLOT1, FLOT2, FLVCR2, FMNL2, FMOD, FN1, FN3KRP, FNBP1, FOLR1, FREM1, FREM2, FRK, FRYL, FSCN1, FTH1, FTL, FUT6, FYN, FZD1, FZD2, G6PD, GAA, GABRP, GALE, GALK1, GALNT1, GALNT10, GALNT12, GALNT2, GALNT3, GALNT4, GALNT7, GANAB, GAPDH, GARS1, GART, GAS6, GASK1B, GBA1, GBE1, GC, GCA, GCLC, GCNT1, GCNT2, GCNT3, GCNT4, GDA, GDE1, GDI1, GDI2, GFPT1, GFUS, GGCT, GGH, GGT1, GGTLC1, GIPC1, GIPC2, GJA1, GK5, GLA, GLG1, GLIPR2, GLO1, GLOD4, GLRX3, GLTP, GLUL, GMDS, GMPPA, GMPPB, GNA11, GNA13, GNA14, GNA15, GNAI1, GNAI2, GNAI3, GNAQ, GNAZ, GNB1, GNB2, GNB4, GNG10, GNG11, GNG12, GNG5, GNPDA1, GOLGA3, GOLGA7, GOLM1, GOLPH3, GOT1, GP2, GPA33, GPC1, GPC4, GPC6, GPI, GPLD1, GPM6A, GPM6B, GPNMB, GPR37, GPR55, GPRC5A, GPRC5B, GPRC5C, GPS1, GPX1, GPX3, GPX4, GRAP, GRB10, GRB2, GRHPR, GRK2, GRK6, GRTP1, GSDMA, GSK3B, GSN, GSPT1, GSR, GSS, GSTO1, GSTP1, GSTZ1, GUCD1, H1-5, H4C1, HABP2, HAGH, HAL, HAPLN1, HAPLN3, HARS1, HAS1, HBA1, HBB, HBD, HBG1, HDAC11, HDGFL2, HDHD2, HEBP1, HEBP2, HEG1, HEXA, HEXB, HFE, HGD, HGFAC, HGS, HINT1, HINT3, HLA-A, HLA-B, HLA-C, HLA-DMA, HLA-DMB, HLA-DQB1, HLA-DRA, HLA-DRB1, HLA-DRB3, HLA-DRB5, HMCN1, HMGB1, HMGB2, HNRNPA2B1, HNRNPC, HNRNPK, HOMER1, HOMER2, HP, HPCAL1, HPN, HPR, HPRT1, HPSE2, HPX, HRAS, HRG, HRH1, HRNR, HSH2D, HSP90AA1, HSP90AB1, HSP90B1, HSPA2, HSPA4, HSPA5, HSPA8, HSPA9, HSPB1, HSPG2, HSPH1, HTRA1, HUWE1, HYCC1, HYCC2, HYOU1, IARS1, ICAM1, ICOSLG, IDE, IDH1, IDH2, IFT27, IGF2R, IGFALS, IGFBP2, IGFBP4, IGFBP5, IGFBP6, IGFBP7, IGSF1, IGSF10, IGSF8, IHH, IL13RA1, IL13RA2, IL18R1, IL1R1, IL1RAP, IL20RA, IL6ST, ILDR1, ILK, IMPA1, IMPA2, IMPDH2, INPP5A, INPPL1, IPO5, IPO7, IQGAP1, IQGAP2, IQGAP3, ISG15, ISG20, ISLR, ISOC1, IST1, ITCH, ITFG1, ITGA1, ITGA4, ITGA6, ITGA9, ITGAV, ITGB1, ITGB1BP1, ITIH1, ITIH2, ITIH3, ITIH4, ITIH5, ITPKB, JAK1, JAM2, JCHAIN, JPT2, JUP, KALRN, KATNAL2, KBTBD2, KCNK13, KCTD3, KEAP1, KIAA0040, KIAA0319L, KIAA1549, KIF13B, KIF23, KIF5B, KLK7, KLKB1, KNG1, KPLCE, KPNA2, KPNB1, KPRP, KRAS, KRIT1, KRT1, KRT6B, KRT9, LAMA1, LAMA2, LAMA3, LAMA4, LAMA5, LAMB1, LAMB2, LAMB3, LAMC1, LAMC3, LAMP1, LAMP2, LAMTOR1, LANCL1, LANCL2, LAP3, LARS1, LASP1, LBP, LCMT1, LCN1, LCN2, LCP1, LDHA, LDHB, LDLRAD1, LEFTY1, LGALS1, LGALS3, LGALS3BP, LGALS7, LGALS9, LHFPL2, LHPP, LIFR, LIMA1, LIMS1, LIN7C, LITAF, LMAN1, LMAN2, LMLN, LMTK2, LNPEP, LORICRIN, LOXL4, LPA, LPAR3, LRG1, LRP1, LRP10, LRP2, LRRC26, LRRC57, LRSAM1, LSR, LTA4H, LTBP1, LTBP4, LTF, LUM, LXN, LY6D, LY6E, LYN, LYPLA1, LYPLA2, LYZ, M6PR, MAL2, MAMDC2, MAN1A1, MAN1B1, MAN2A1, MANSC1, MAP4, MAPK1, MAPK13, MAPK3, MARCKS, MARCKSL1, MARS1, MARVELD2, MARVELD3, MASP1, MASP2, MAT2A, MATN2, MBL2, MBLAC2, MBP, MBTPS1, MCTS1, MDH1, MDK, ME1, MEAK7, MEGF8, MEGF9, MELTF, MFAP2, MFGE8, MFSD6, MGAT1, MGAT3, MGAT5, MGLL, MGP, MGRN1, MICALL1, MIF, MINDY1, MINK1, MINPP1, MISP, MITD1, MME, MMP10, MMP11, MMP14, MMP2, MMP26, MMP7, MMUT, MOB2, MOXD1, MPDZ, MPO, MPST, MPZL1, MPZL2, MRAS, MSLN, MSN, MSRA, MTAP, MTERF4, MTHFD1, MUC1, MUC13, MUC15, MUC16, MUC21, MUC4, MUC5AC, MUC5B, MUC6, MUCL1, MVB12A, MVB12B, MVP, MXRA5, MYADM, MYH10, MYH14, MYH9, MYL6, MYO1B, MYO1C, MYO1D, MYO1E, MYO3B, MYO5C, MYO6, MYO9B, MYOF, NAGK, NAMPT, NANS, NAPA, NAPG, NARS1, NCALD, NCCRP1, NCK2, NCKAP1, NCS1, NCSTN, NDRG2, NECTIN2, NEDD4L, NEDD8, NEO1, NEU1, NEU2, NEU3, NF2, NHERF1, NHERF2, NHLRC2, NHSL3, NIBAN2, NID1, NIF3L1, NIT2, NLRP1, NME1, NME2, NOSTRIN, NOTCH3, NPC2, NPDC1, NPEPPS, NPM1, NPR1, NPR2, NPTN, NPTX2, NQO1, NRAS, NRP1, NRXN2, NSF, NT5C, NT5E, NTN1, NTN3, NTPCR, NUBP1, NUCB1, NUCKS1, NUCLEOLIN, NUDC, NUDT16L1, NUDT5, OAF, OAS2, OCLN, OLA1, OLFM4, OLFML1, OLFML2B, OLFML3, OPLAH, OPRK1, ORM2, OSBP, OSTF1, OTOA, OTUB1, OTUD7B, OVGP1, OXR1, OXSR1, P2RY2, P3H1, P4HB, PA2G4, PABPC1, PACS1, PACSIN1, PACSIN2, PACSIN3, PAEP, PAFAH1B1, PAFAH1B2, PAFAH1B3, PAICS, PAIP1, PAK2, PAK4, PALM, PALS1, PAM, PAMR1, PAPSS1, PARD3B, PARD6B, PARK7, PARP4, PATJ, PCBD1, PCBP1, PCBP2, PCDHA4, PCDHB2, PCM1, PCMT1, PCMTD2, PCNA, PCOLCE, PCSK5, PCSK6, PCTP, PCYOX1, PCYT2, PDAP1, PDCD10, PDCD4, PDCD6, PDCD6IP, PDE8B, PDGFC, PDGFRB, PDIA3, PDIA4, PDLIM1, PDLIM4, PDLIM5, PDXK, PDZK1, PDZK1IP1, PEBP1, PEBP4, PEF1, PELI1, PELI2, PELP1, PEPD, PFAS, PFKL, PFKP, PFN1, PFN2, PGAM1, PGAP6, PGCKA1, PGD, PGK1, PGLS, PGLYRP2, PGM1, PGM2, PGM3, PGRMC1, PHACTR4, PHEX, PHGDH, PHLDA3, PI4KA, PICALM, PIGR, PIK3C2G, PIN1, PIN4, PIP, PIP4K2A, PIP4K2B, PIP4K2C, PIP5K1A, PIP5K1B, PIP5K1C, PITPNA, PITPNB, PKHD1L1, PKM, PKN2, PKP1, PKP2, PKP3, PKP4, PLA2G4A, PLAUR, PLBD1, PLCB1, PLCB3, PLCB4, PLCD1, PLCD3, PLCG2, PLEC, PLEKHA1, PLEKHB1, PLEKHB2, PLG, PLIN3, PLLP, PLOD1, PLP2, PLPP1, PLS1, PLS3, PLSCR1, PLSCR3, PLSCR4, PLTP, PLXDC2, PLXNB2, PLXND1, PMM2, PNKD, PNP, PNPO, PODXL, PON1, POSTN, PPA1, PPA2, PPIA, PPIB, PPIC, PPIL1, PPL, PPM1A, PPM1H, PPM1L, PPME1, PPP1CA, PPP1CB, PPP1R16A, PPP1R7, PPP1R9A, PPP2R1A, PPP2R2A, PPP2R5D, PPP2R5E, PPP3CA, PRB1, PRB3, PRDX1, PRDX2, PRDX5, PRDX6, PREP, PREX1, PRG4, PRKAA1, PRKACA, PRKACB, PRKAG1, PRKAR1A, PRKAR2A, PRKAR2B, PRKCD, PRKCI, PRMT5, PRNP, PROCR, PROM1, PROM2, PROS1, PROSER2, PROZ, PRR15, PRR4, PRRT1B, PRRT3, PRSS3, PRSS8, PRTN3, PRXL2B, PSAT1, PSCA, PSEN1, PSMA1, PSMA2, PSMA3, PSMA4, PSMA5, PSMA6, PSMA7, PSMB1, PSMB2, PSMB3, PSMB4, PSMB6, PSMB7, PSMB8, PSMB9, PSMC2, PSMC3, PSMC4, PSMC5, PSMD1, PSMD14, PSMD2, PSMD5, PSMD9, PSME1, PSME2, PSMG4, PSPH, PTGDS, PTGER2, PTGES3, PTGFRN, PTGR1, PTK7, PTMA, PTN, PTP4A2, PTPA, PTPN11, PTPN14, PTPN21, PTPN23, PTPN6, PTPRB, PTPRF, PTPRG, PTPRJ, PTPRK, PTPRS, PTPRU, PTTG1IP, PTX3, PXDN, PYCR3, PYGB, PZP, QARS1, QPCT, QPRT, QSOX1, RAB10, RAB11B, RAB12, RAB13, RAB14, RAB15, RAB17, RAB18, RAB1A, RAB1B, RAB20, RAB21, RAB22A, RAB23, RAB25, RAB27A, RAB27B, RAB2A, RAB34, RAB35, RAB36, RAB3D, RAB4A, RAB5A, RAB5B, RAB5C, RAB6A, RAB7A, RAB8A, RAB8B, RAB9A, RAC1, RACGAP1, RACK1, RAD23A, RAD23B, RAI14, RALA, RALB, RALBP1, RAN, RANBP17, RAP1A, RAP2A, RAP2B, RAP2C, RAPGEF3, RAPSN, RARS1, RASA2, RASAL1, RASSF6, RB1CC1, RBP1, RBP4, RDX, RFFL, RHEB, RHOA, RHOB, RHOBTB3, RHOC, RHOF, RHOG, RHOT2, RHOU, RHPN1, RHPN2, RIPOR1, RIT1, RNASE4, RNASE7, RNF150, RNF223, RNH1, RNPEP, RP2, RPL10, RPL11, RPL12, RPL13, RPL13A, RPL14, RPL15, RPL17, RPL18, RPL18A, RPL19, RPL21, RPL22, RPL23, RPL23A, RPL24, RPL27, RPL27A, RPL28, RPL29, RPL3, RPL30, RPL31, RPL32, RPL34, RPL35, RPL35A, RPL36, RPL36AL, RPL37, RPL38, RPL4, RPL5, RPL6, RPL7, RPL7A, RPL8, RPL9, RPLP0, RPLP2, RPN1, RPS11, RPS13, RPS14, RPS15A, RPS16, RPS18, RPS2, RPS20, RPS23, RPS24, RPS25, RPS26, RPS3, RPS3A, RPS4X, RPS5, RPS6, RPS8, RPS9, RPSA, RRAD, RRAS, RRAS2, RRBP1, RSPRY1, RSU1, RTCA, RTCB, RTN4R, RTN4RL1, RUVBL1, RUVBL2, RXFP1, S100A10, S100A11, S100A13, S100A14, S100A16, S100A2, S100A4, S100A6, S100A7, S100A8, S100A9, S1PR2, SAA4, SARS1, SBDS, SBSN, SCAMP1, SCAMP2, SCAMP3, SCAMP4, SCARB1, SCARB2, SCGB1D2, SCGB2A1, SCNN1A, SCNN1B, SCNN1G, SDC1, SDC2, SDC3, SDCBP, SDCBP2, SDF4, SDK1, SDR9C7, SEC14L2, SEC22B, SEC23B, SEC24C, SELENBP1, SELENOP, SELPLG, SEMA3C, SEMA3G, SEPTIN11, SEPTIN2, SEPTIN7, SEPTIN9, SERINC2, SERINC3, SERINC5, SERPINA1, SERPINA10, SERPINA11, SERPINA12, SERPINA3, SERPINA4, SERPINA5, SERPINA6, SERPINB1, SERPINB12, SERPINB3, SERPINB6, SERPINB7, SERPINB9, SERPINC1, SERPIND1, SERPINF1, SERPINF2, SERPING1, SFN, SFRP1, SFRP4, SFT2D2, SGTA, SH2D4A, SH3BGRL, SH3BP4, SH3GL1, SH3GLB2, SH3KBP1, SH3PXD2B, SH3YL1, SHANK2, SHBG, SHC1, SHISA4, SHISA5, SHMT1, SIL1, SIRPA, SIRPB1, SKP1, SLC11A2, SLC12A2, SLC15A1, SLC15A2, SLC16A1, SLC17A5, SLC18A2, SLC1A1, SLC1A3, SLC1A4, SLC1A5, SLC22A4, SLC22A5, SLC23A1, SLC26A2, SLC26A4, SLC28A3, SLC29A1, SLC2A1, SLC2A9, SLC31A1, SLC34A2, SLC35F2, SLC37A2, SLC39A14, SLC39A2, SLC39A4, SLC39A8, SLC3A2, SLC43A1, SLC44A1, SLC44A2, SLC44A4, SLC46A1, SLC46A2, SLC47A1, SLC47A2, SLC49A3, SLC4A1, SLC52A3, SLC5A1, SLC5A5, SLC5A6, SLC5A8, SLC5A9, SLC60A1, SLC6A14, SLC6A20, SLC6A8, SLC7A2, SLC7A4, SLC9A1, SLCO2A1, SLCO4C1, SLITRK5, SLK, SLPI, SMAD2, SMAD9, SMIM1, SMIM22, SMIM5, SMOC2, SMPDL3B, SMS, SMURF1, SNAP23, SNAP29, SND1, SNED1, SNF8, SNRPD3, SNTN, SNX11, SNX12, SNX17, SNX18, SNX3, SNX33, SNX6, SNX9, SOD1, SOD3, SORD, SORL1, SORT1, SPAG1, SPARCL1, SPART, SPAST, SPATA33, SPATS2L, SPINT1, SPINT2, SPON1, SPON2, SPP1, SPPL2A, SPPL2B, SPR, SPRR3, SPRR4, SPRR5, SPTAN1, SPTBN1, SRC, SRGAP3, SRGN, SRI, SRM, SRP14, SRP68, SRPX, SSC5D, ST3GAL1, ST3GAL4, ST3GAL6, ST6GALNAC1, STAM, STAM2, STAMBP, STAP2, STAT3, STC1, STEAP4, STIP1, STK10, STK24, STK25, STK26, STK38, STMN1, STMND1, STOM, STOML3, STRADA, STUB1, STUM, STX18, STX19, STX2, STX3, STX7, STXBP1, STXBP2, STXBP6, SUB1, SULF2, SULT2B1, SURF4, SUSD2, SUSD5, SVEP1, SVIP, SYK, SYNCRIP, SYNGR2, SYPL1, SYT2, SYT7, SYTL1, SYTL4, TACR1, TACSTD2, TAGLN2, TALDO1, TAOK1, TAOK2, TAOK3, TARS1, TBC1D10A, TBCA, TBCB, TBCK, TC2N, TCAF1, TCP1, TCTN3, TENM4, TES, TESC, TEX2, TF, TFG, TFPI2, TFRC, TGFBI, TGM1, TGM2, TGM3, THBS1, THBS2, THBS4, THSD4, THSD7A, THY1, TIMP1, TIPE1, TJP3, TKFC, TKT, TKTL2, TLN1, TLNRD1, TLR1, TLR2, TLR4, TLR5, TLR6, TM4SF1, TM9SF2, TM9SF4, TMA7, TMBIM1, TMC4, TMC5, TMED1, TMED10, TMED9, TMEM132A, TMEM222, TMEM231, TMEM232, TMEM237, TMEM238, TMEM252, TMEM26, TMEM47, TMEM62, TMEM63A, TMEM67, TMEM92, TMOD3, TMPRSS13, TMPRSS2, TMPRSS4, TNC, TNFAIP2, TNFSF10, TNK1, TNK2, TNPO1, TNR, TNXB, TOLLIP, TOM1, TOM1L1, TOM1L2, TOR1B, TP53I3, TPBG, TPI1, TPM1, TPM3, TPM4, TPMT, TPP2, TPPP3, TPT1, TRAF7, TRH, TRIM25, TRIM47, TRIM6, TRIP10, TRPM7, TRPV4, TRPV6, TSG101, TSN, TSPAN1, TSPAN14, TSPAN17, TSPAN18, TSPAN4, TSPAN6, TSPAN8, TSPAN9, TTC38, TTC39C, TTC7A, TTLL12, TTR, TTYH3, TUBA4A, TUBB, TUBB4B, TUBB6, TUFM, TULP3, TWF1, TWF2, TXN, TXNDC16, TXNDC17, TXNIP, TXNL1, TXNRD1, TYK2, TYMP, UBA1, UBA52, UBA6, UBE2D3, UBE2K, UBE2L3, UBE2M, UBE2N, UBE2V1, UBE2V2, UBL3, UBR4, UBTD1, UBTD2, UBXN6, UEVLD, UFC1, UFM1, UGDH, UGGT1, UGGT2, UGP2, ULBP3, ULK1, ULK3, UMAD1, UMPS, UNC13B, UNC5CL, UNC93B1, UPK1B, USP14, USP5, USP6NL, UTRN, VAC14, VAMP3, VAMP7, VAMP8, VAT1, VAV2, VCAN, VCL, VCP, VIM, VNN1, VOPP1, VPS13C, VPS25, VPS26A, VPS28, VPS35, VPS36, VPS37A, VPS37B, VPS37C, VPS37D, VPS4A, VPS4B, VSIG2, VTA1, VTCN1, VTN, VWA1, VWA5A, VWA5B2, VWA7, VWF, WARS1, WASF2, WASL, WBP2, WDR1, WDR18, WDR48, WDR54, WDR72, WFDC2, WNT4, WNT5A, WWP1, WWP2, XPNPEP1, XPO7, XRCC5, XRCC6, XYLT1, XYLT2, YBX1, YES1, YKT6, YWHAB, YWHAE, YWHAG, YWHAH, YWHAQ, YWHAZ, ZC3HAV1, ZDHHC1, ZDHHC14, ZDHHC18, ZDHHC2, ZDHHC20, ZDHHC5, ZDHHC9, ZFAND2B, ZFYVE19, ZFYVE21, ZG16B, ZNF185, ZNF26, ZSWIM9
